Paper: PMC4100008
Gene lists read by software from the paper's tables and supplementary files (Rummagene). Names were converted to human gene symbols, whatever the organism studied; row order is not kept.

Column: supp_rru017_rru017supp_table1.docx-0-Antibody
Caption: Supplementary Data
Genes (7): CD68 CXCL12 CXCR4 GFAP IL6 PTPRC VEGFA
